Paper: PMC9510384
Gene lists read by software from the paper's tables and supplementary files (Rummagene). Names were converted to human gene symbols, whatever the organism studied; row order is not kept.

Column: 415_2022_Article_11383.nxml--Gene
Caption: noncoding expansions. Initial screening for the most frequent expansions, which are listed in Table **4**  Genetics and presentation of hereditary ataxias due to repeat expansions to be tested before NGS analysisFXNRFC1ATXN3ATXN2CACNA1AATXN1ATXN7ATXN8NOP56ATN1PPP2R2BBEAN–TK2TBPATXN10DAB1FMR1
Genes (15): ATN1, ATXN1, ATXN10, ATXN2, ATXN3, ATXN7, ATXN8, CACNA1A, DAB1, FMR1, FXN, NOP56, PPP2R2B, RFC1, TBP
